Gene lists read by software from the paper's tables and supplementary files (Rummagene). Names were converted to human gene symbols, whatever the organism studied; row order is not kept.

Genes (5): DKK1 QPCT SPARC ACHE MB
Column: DataSheet1.pdf-0-Province2

Paper: PMC11922845
